Gene lists read by software from the paper's tables and supplementary files (Rummagene). Names were converted to human gene symbols, whatever the organism studied; row order is not kept.

Genes (15): DIO1, DIO2, DIO3, GPX1, GPX2, GPX3, GPX4, GPX5, SELENOH, SELENOP, SELENOS, SELENOV, TXNRD1, TXNRD2, TXNRD3
Column: molecules-23-03053.nxml--Symbol
Caption: of select mammalian selenoproteins having relevance to fertility, reproduction, and development are summarized in **Table 1**  Brief description of select mammalian selenoproteins having implication/role in fertility, reproduction, and developmentGPX1GPX2GPX3GPX4GPX5TXNRD1TXNRD2TXNRD3DIO1DIO2DIO3SELENOHSELENOPSELENOSSELENOV

Paper: PMC6321086
